Gene lists read by software from the paper's tables and supplementary files (Rummagene). Names were converted to human gene symbols, whatever the organism studied; row order is not kept.

Genes (6): C7, GRAP2, TCL1A, TNFAIP8, TNFSF8, WFDC1
Column: Table1.xls-Table_S4_reverse_MR-id_outcome; Table1.xls-Table_S5_colocalization_analys-ptotein

Paper: PMC12586143
